Gene lists read by software from the paper's tables and supplementary files (Rummagene). Names were converted to human gene symbols, whatever the organism studied; row order is not kept.

Genes (41): SLC38A1, MTHFS, GOT2, GLS, AADAT, SLC6A15, SLC38A5, PRODH2, PRODH, GAPDH, FPGS, SLC6A14, GAD2, GCLM, GOT1, SLC7A8, SLC1A3, GLS2, SLC6A19, SLC1A5, GLUD2, UROC1, ALDH5A1, ALDH18A1, TAT, GGT1, GAD1, AMDHD1, ALDH4A1, SLC7A5, SLC38A3, SLC38A2, SLC7A6, GLUD1, NAGS, SLC38A7, FTCD, GCLC, GLUL, OAT, HAL
Column: 12935_2025_3736_MOESM1_ESM.docx-0-glutamine_metabolism-associated_genes

Genes (27): METTL5, G3BP1, ALKBH5, YTHDC1, HNRNPC, ZCCHC4, YTHDF1, HNRNPA2B1, CBLL1, RBM15, YTHDF2, RBM15B, FMR1, IGF2BP2, RBMX, METTL3, IGF2BP3, ZC3H13, IGF2BP1, WTAP, ELAVL1, G3BP2, YTHDC2, METTL14, EIF3A, FTO, YTHDF3
Column: 12935_2025_3736_MOESM1_ESM.docx-0-m6A_modification-associated_genes

Paper: PMC11954220
